Paper: PMC8761285
Gene lists read by software from the paper's tables and supplementary files (Rummagene). Names were converted to human gene symbols, whatever the organism studied; row order is not kept.

Column: 12860_2021_Article_400.nxml--Primer
Caption: using the Green I dye. Each specific primer was designed using Nucleotide BLAST, and **1**  Primer sequences used in this study to measure specific gene expression18 s rRNASCXTNMDDCNCOL1COL3TNCOCNRUNX2COL2SOX9
Genes (7): RUNX2 BGLAP TNC SCX DCN SOX9 TNMD
